Gene lists read by software from the paper's tables and supplementary files (Rummagene). Names were converted to human gene symbols, whatever the organism studied; row order is not kept.

Genes (15): CYP4F2, G6PD, UGT1A1, RYR1, SLCO1B1, TPMT, HLA-B, CFTR, VKORC1, CYP2C19, CYP2D6, DPYD, CACNA1S, CYP3A5, CYP2C9
Column: cancers-13-04524.nxml--Gene
Caption: Genes and Variants Detectable from Whole-Exome SequencingCACNA1SCFTRCYP2C19CYP2C9CYP2D6CYP3A5CYP4F2DPYDG6PDHLA-BRYR1SLCO1B1TPMTUGT1A1VKORC1

Paper: PMC8468204
